Source: Rummagene, which extracts columns of genes from supplementary tables. Genes are given as human symbols even where the study used another organism, and not in the table's order.

Genes (9): PCSK1, NCAM1, MOG, ADA2, LYVE1, SERPINF1, DAG1, LTBP4, GNPTG
Column: acn30002-0231-sd2.pdf-0-Accession
Caption: peptide intensities was ranked with Pearson's correlation analysis. Peptides with the lowest 100 P-values (**Table S2**)

Paper: PMC4369273
